Source: Rummagene, which extracts columns of genes from supplementary tables. Genes are given as human symbols even where the study used another organism, and not in the table's order.

Genes (24): JAK2, KLRK1, CD59, CTSH, DDX43, IL17B, PSEN2, C4B, TBX21, ANXA1, SYCP1, CCL5, PMCH, NUP107, ATF2, STAT4, CXCL13, MBL2, SYK, CD47, MAGEC2, PTGDR2, LGALS3, CD96
Column: JPI-10-32.nxml--Univariate_Features
Caption: discovered 3 phenomics (IHC-based) and 29 gene expression features, which provide significant prognostic power [**Table 1**]  List of discovered prostate specific antigen BCR prognostic features in prostate cancerLow Risk BCRC4BIHC_Dist_CD34(+)_CD163(+)_stromaIHC_Dist_CD163(+)_CD8(+)_stromaIHC_Dist_CD163(+)_CD3(+)CD8(-)CXCL13High Risk BCRPSEN2ANXA1SYKNFK8IAMBL2MAPKILGALS3ATF28MI1IRFlJAK2CCL5IL17BNUP107SYCP1MAGEC2DDX43CD59CD96CD47KLRK1PMCHPTGDR2CTSHSTAT4TBX21IU2A

Paper: PMC6880313
